Paper: PMC3424556
Gene lists read by software from the paper's tables and supplementary files (Rummagene). Names were converted to human gene symbols, whatever the organism studied; row order is not kept.

Column: supp_gks399_nar-01672-x-2011-File008.pdf-1-CCND1
Caption: Supplementary Data
Genes (19): LMNA PLK3 POLE3 ESAM LGALS1 LEFTY2 CRIP2 SFRP1 TRH TMEM181 KLF4 KDM3A RB1 CCND1 KRT17 WNT6 ERCC5 COA3 LEFTY1

Column: supp_gks399_nar-01672-x-2011-File008.pdf-2-PHLDA1
Caption: Supplementary Data
Genes (17): PLK2 GLUD1 INSM1 S1PR2 APAF1 LPAR4 NPTX2 ANXA3 SNCG PLAUR ID1 SPARC ICAM1 EI24 SLCO4A1 CDKN1C ANXA2

Column: supp_gks399_nar-01672-x-2011-File008.pdf-3-Gene_symbol
Caption: Supplementary Data
Genes (19): NANOG TCL1A RAMP2 DAZAP2 PDLIM4 PDGFRA LEFTY2 CYP2S1 HABP2 PFKP AMN COA3 SFRP1 STARD8 CUBN DPP4 KDELR3 SLC44A3 KDM3A

Column: supp_gks399_nar-01672-x-2011-File008.pdf-4-UPP1
Caption: Supplementary Data
Genes (19): PCSK9 UPP1 EGLN3 ACSL5 SQLE PGA5 SMTNL2 POLE3 SFRP1 P4HA2 IGFBP5 LRRC34 FYRD1 SYAP1 DPYSL4 NOSTRIN STARD8 IL33 PGM2

Column: supp_gks399_nar-01672-x-2011-File008.pdf-8-AW555464
Caption: Supplementary Data
Genes (13): S100A6 LGALS1 PLK2 ANXA3 PHLDA3 SVOP CRYAB CRIP2 CSN3 CCN2 GLIPR1 AHNAK EFNA5

Column: supp_gks399_nar-01672-x-2011-File008.pdf-9-Gene_symbol
Caption: Supplementary Data
Genes (16): NME7 POLE3 CUBN COA3 PGA5 SYAP1 STARD8 PDLIM4 HABP2 DAZAP2 KDM3A DPP4 EGFL7 DAB2 PLAC1 LRP2

Column: supp_gks399_nar-01672-x-2011-File008.pdf-10-9626958_317
Caption: Supplementary Data
Genes (22): AGTRAP APOE EMB SCD AMN TTR SLC44A3 RAMP2 PFKP UGT1A10 FYRD1 RHOD PLK3 FGFR2 RHOB STARD8 ETS1 LSM8 ACSL5 STC2 SMARCA1 FOXQ1

Column: supp_gks399_nar-01672-x-2011-File008.pdf-11-4933428G20RIK
Caption: Supplementary Data
Genes (23): ZFHX3 DUSP1 LIMK2 NPTX2 PRR13 PHLDA1 SGPP1 CRYAB DGKA SYNM S1PR2 FOSL2 PDGFA HYI NME4 MGLL CRABP2 NUDT18 PKP2 ACER2 ESD MLLT11 PPARD
